Paper: PMC6790967
Source: Rummagene, which extracts columns of genes from supplementary tables. Genes are given as human symbols even where the study used another organism, and not in the table's order.

Column: baz102.nxml--Unnamed_1
Caption: can detect 12 unique segregating target:non-target allele pairs for microRNAs highly expressed in testis (**Table 1**)  Target sites for testis-expressed microRNAs with a high degree of population differentiationATP1A1SLC30A9TCERG1MTAPSCN2BC12orf65PTK6
Genes (7): PTK6, SCN2B, MTAP, MTRFR, ATP1A1, SLC30A9, TCERG1
